Source: Rummagene, which extracts columns of genes from supplementary tables. Genes are given as human symbols even where the study used another organism, and not in the table's order.

Genes (6): PCNA, GAPDH, CCN2, NPPB, NPPA, UGCG
Column: 10020_2025_Article_1093.nxml-Table_1-Gene

Paper: PMC11812238
